Gene lists read by software from the paper's tables and supplementary files (Rummagene). Names were converted to human gene symbols, whatever the organism studied; row order is not kept.

Genes (10): F10 F2 ATP5PF F5 F12 F3 F7 F9 F11 F8
Column: 12963_2025_Article_427.nxml-Table_1-Code; 12963_2025_Article_427.nxml-Table_2-Code

Paper: PMC12639764
